Source: Rummagene, which extracts columns of genes from supplementary tables. Genes are given as human symbols even where the study used another organism, and not in the table's order.

Genes (5): C6, C3, C4A, C7, C5
Column: IJBI2011-640208.nxml--Vert
Caption: is to propose a semi-automatization of the ASM initialization. The data related to the **Table 2**  Statistical results on the error segmentation: local vertebra model (automated initialization)C3C4C5C6C7

Paper: PMC3154518
